Paper: PMC9644533
Source: Rummagene, which extracts columns of genes from supplementary tables. Genes are given as human symbols even where the study used another organism, and not in the table's order.

Column: 12903_2022_Article_2503.nxml--Gene
Caption: Germany was used for RT-qPCR assay. The sequences of primers are shown in Table **2**  Primers for qRT-PCR in this studyAEBP1FTH1GPX4COX2SLC7A11GAPDH
Genes (6): GPX4, AEBP1, MT-CO2, SLC7A11, GAPDH, FTH1
